Paper: PMC7275916
Source: Rummagene, which extracts columns of genes from supplementary tables. Genes are given as human symbols even where the study used another organism, and not in the table's order.

Column: v1.xml-Table_3-Tasks
Genes (5): HSPA9 SLC22A12 UBXN11 REL GLS
